Paper: PMC9563539
Gene lists read by software from the paper's tables and supplementary files (Rummagene). Names were converted to human gene symbols, whatever the organism studied; row order is not kept.

Column: mmc6.xlsx-Supplemental_Table_S5_Coefficie-Table_S5
Caption: ridge regression to estimate the weight coefficients of each biomarker (Figure 8A right panel; **Table S5**)  Table S5. Coefficient value of CCA 45 genes, related to Figure 8
Genes (45): AREG, COX6C, RRAD, ISCU, RHOD, IER2, MYC, DCTPP1, CAV1, DUSP5, UPP1, IL4R, ITGB4, FBLN1, TCOF1, CD9, VEGFC, ITGB2, KRT15, FGFR3, PHLDA2, NOTCH1, COL12A1, PTGER4, TNFAIP2, BTG2, TUFM, HR, ELF3, TSPAN1, RAD23B, NADSYN1, PUS1, JAG2, ATF3, RALGDS, PHLDA3, FOS, FDXR, NCBP1, TP63, LSM7, SATB1, KLF4, TP53

Column: mmc5.xlsx-Sig_Biomarkers_All_20191018-Table_S4
Caption: to determine the leading-edge genes for the drug sensitivity prediction of all therapeutic candidates (**Table S4**)  Table S4. Biomarkers for prediction of drug responses, related to Figure 7
Genes (1705): PMEPA1, ACAA2, CEBPA, EEF1E1, MAP1B, BYSL, TRIP10, DPYD, CBX3, SFPQ, PDHX, PSMB2, PNPT1, LAMB3, SNTB1, TRIB1, MPC1, SQSTM1, LYPD3, EPS8L2, GCLC, CDKN3, THBS2, MGAT1, FOXO3, BCL10, ALDH6A1, TARDBP, TSC2, MYD88, BARD1, IL17RB, NADSYN1, UTP20, CDKN1B, SYT12, NOC4L, RRP9, STARD7, NNMT, LLGL2, NSDHL, SP110, RNF19B, ALDH3A2, TGFA, MYLK, STBD1, AK2, PDE4DIP, FOSL1, EIF4A2, GCH1, SSB, BIRC2, ATF3, PFKFB3, AXIN1, GLUL, CAD, RALA, PC, SGCB, SLC29A3, YWHAE, SECTM1, PCDH7, LFNG, IDE, CCNK, ACOX1, ZBTB10, CD274, DMPK, PTGES3, YIF1A, CASP9, ITGB5, SGK1, PDK4, CDH2, CDKN2B, KCNN1, ATF5, SLC25A20, DHRS7, CENPA, AQP3, DYRK2, ZNF112, STAB1, VCAN, GSR, JAG2, NQO1, BAX, HADHB, IGFBP4, GTF2F1, ACTB, BCL2L1, P2RY2, TUBGCP2, FAM162A, CD151, TRAFD1, SLC5A6, CRMP1, IFNGR2, CBX1, ACOT8, TAGLN, PSMA1, GPR3, KLF4, XAF1, HNRNPD, HSPA9, KCNH1, TOMM22, SLC6A14, IL1R1, NFIB, MYC, LIG1, LYAR, MAPK13, L1CAM, CSAD, MAP3K7, GTF2H1, SMC2, PREB, ANO1, VDR, HRH1, DEPDC1, TSPAN13, PRNP, HAS2, SOCS3, ADAR, CTSV, PNO1, BRCA2, TCOF1, WFS1, CDADC1, COL6A2, DDIT3, IGFBP1, TNNI1, TPD52, ISCU, CAPN2, C3, ECI1, NCAPH2, SERPINA1, SLC30A5, ID2, NDUFS1, TFPI2, FBL, ABCF2, TNFSF9, CLDN7, MAD2L1, ABCA1, FOXC1, CD47, IFNAR1, HR, MAPKAPK3, RETSAT, AKT3, PCDH1, GALM, NOL8, RSL1D1, ENO1, METAP1, AXL, TMED2, BTG1, PHB2, SIAH2, RPL6, IL7, ETS2, FASTKD4, PRIM2, NDUFB7, POLQ, VDAC3, CD276, RHOD, HCCS, BPHL, CAP2, HNRNPC, ACP1, TEAD4, SFMBT1, ALDH3B1, NCOA7, UPF1, IFNGR1, DSCC1, TIMM9, CASP7, MED13L, LTBP1, OAT, SPHK1, FAS, MKI67, TLR3, TIMM13, SDHC, FSCN1, ARF4, TMPRSS6, MUC1, PPRC1, CELSR1, BTG2, UBE2D1, SH2B1, THSD4, VEGFA, CTPS1, POLD3, TSPYL2, PPIA, PTGS2, LITAF, P2RX4, H2AZ1, SNRPG, JAG1, GEMIN4, GADD45A, PRKG2, ESPL1, DDIT4, AMIGO2, PRODH, ST6GAL1, FLNA, GINS4, FARSA, XPNPEP1, ARPC2, DNMBP, PMP22, CA12, EFEMP2, CCR7, DTNA, IKBKB, ISCA1, CD55, DSC3, OGDH, MST1, CEP131, NFS1, IL32, PHB1, RREB1, ILF2, C1S, PLOD3, ST3GAL5, BAG3, MRPS11, ERH, AP3S1, FCGR1A, FUCA1, GCLM, DHRS1, ATAD2, AHR, MCL1, SEC14L2, BHLHE40, DAB2, CDA, ING3, SDAD1, APLP1, GNG12, IGFBP6, KIF15, VPS28, E2F1, SHC1, NDUFB6, OAS2, CTSL, H1-0, ITGA2, GOT1, FOSB, PTGES, KPNB1, SPCS1, DCXR, GABARAPL2, MAP4K2, EFNA5, AMD1, ECH1, PDK1, TRA2B, SH3BGR, TPM2, NUDT21, TNFRSF11B, TXNL4A, TSPAN1, IGFBP3, KIF3C, PSEN1, BAK1, KCNMA1, CD9, CPT1A, C1R, IMPDH2, NCAPH, TFRC, SRGN, GADD45B, FGFR3, H2AZ2, MEIS2, DYNLL2, AGRN, PSMD8, NUCLEOLIN, PPP1R8, CLCF1, RAN, CMTR1, AK4, UGDH, IARS1, HSPA13, PNP, TOPBP1, DNTTIP2, MLH1, GLRX, TFPI, CDC34, GFUS, SERINC1, KPNA2, CXCL16, CSRNP2, SLC16A7, FDX1, SMC1A, ARFGAP1, TOB1, TST, ALYREF, RRAD, CALB2, FHL2, ASF1B, ESRP2, FZD5, LGALS1, APOL6, TGIF2, UBE2T, SNRPD2, MAP2K3, HMOX1, EIF3D, CLDN4, G0S2, HMGB2, UQCRQ, ADH5, PML, HAX1, GPX4, COX4I1, MAP7, KARS1, COX7A2L, PDK3, GMPS, ADORA2B, CSTF2, COL7A1, SDC2, DUSP1, PWP1, MAPRE3, RAB31, UQCRB, IRF1, GPRC5B, MRPS30, NDUFA9, GAPDH, NUP205, ACADM, RPS3, KCNN4, FYN, WEE1, SQLE, TMPO, UGCG, MAGI2, CAP1, EZH2, SNRPA1, ACADVL, LAS1L, GINS3, SKAP2, SAT1, HES1, ACSL1, AURKB, RNF31, COL4A2, SLC37A4, CXXC1, ARG1, PEBP1, SAMD9, SLC7A11, GFPT2, MYOF, TRAF2, PABPC1, MT2A, CASP3, XPO1, HBEGF, RCL1, PAK1, SUPV3L1, SLC35D1, COLGALT1, CD46, MREG, RBCK1, ACSL5, ATF4, CYCS, IL15, KIF4A, E2F8, MYO1C, STIL, EDEM1, SP1, TARBP2, RELB, PHLDA1, AIFM1, PSMA6, TXNRD2, ADCY6, HYOU1, TAF12, CSTF3, VDAC2, PPP1R15A, EWSR1, DDT, NDUFA7, HSPA5, TNFRSF21, PAM, CCT3, SMC3, SYNCRIP, ACAA1, RHOG, DST, MAFF, ADAM9, MATN3, PSME3, MYO9B, PSMC3, EIF1, OSMR, GPX2, IFIT3, ZNF185, UNG, DLAT, CDCA3, RPS6KA5, DLG1, RELA, EIF4E, DDX60, CDKN2A, IFITM3, FKBP2, PSMC3IP, IDS, IRS2, TRIP13, SORBS2, ADAM8, SAMD9L, IL6ST, NBL1, HSD17B10, VBP1, RPS5, LGALS3BP, CLNS1A, RALGDS, HSPA4L, TBC1D30, MVB12A, PAICS, LOX, AURKA, G3BP1, BST2, PERP, GSG1, PPM1G, JUN, SEC31A, FOS, IRF7, SDHB, AKAP10, KLF7, ZYX, GRPEL1, TACC3, POLD2, FADS1, PAPSS2, SUPT5H, SLC1A5, RPLP0, SPINT2, RIGI, RAD23B, CKS2, CBX8, CEBPG, MAPK11, TOMM40, HDAC2, KLF10, CFD, EIF2AK2, POLR2G, KIF1B, SYNE1, PLK4, F2RL1, MCM7, NUMA1, RPL34, PTS, DTYMK, NUDT9, CCND1, CDK5R1, NOP16, BPGM, MMD, DUSP6, STAT3, IFIT2, IL16, MSRB2, RARS1, CALM3, MX1, DFFA, SMAD1, SS18, SLC7A1, PARN, CUL3, GFPT1, MRPL15, B4GALT4, SERPINH1, GEM, XPOT, RAB17, PSMC6, RAE1, ATP2A1, DARS1, BMP1, FOXN3, STAT2, CDC25B, DBP, IRF2, FAM120A, GNAI2, GAMT, PPP1R3C, IDH2, SERBP1, HNRNPR, KLF2, HSD17B11, P4HA1, ARHGDIA, RHBDF2, PRSS36, PSMB3, BIN1, ANP32E, NOTCH1, GPC4, TRIM28, CLTB, HDAC6, LYSMD2, MMS22L, CDH3, ABCC3, GLMN, PMAIP1, PGAM2, CHFR, EVI5, MAP6, RHOB, F3, TUBA4A, HNF4A, CHRNA5, PIDD1, LMNB1, PLK2, EIF1AX, MATN2, TNFAIP2, MPG, RPA1, RAD1, WNT5A, DIAPH3, SRPK1, ARFGEF1, E2F2, LTA4H, AKR1C3, ORC2, SDC4, LDLR, CKS1B, GINS2, CITED2, EMP2, TSC22D1, TNFAIP8, RAD51, CLDN5, RPS2, TES, PSMC4, BIRC3, LIMA1, AADAT, PEMT, EXOSC8, KCNK5, C1QBP, MCM4, NLGN2, ATP2C1, COX7B, DEF6, CCT7, SSBP1, IMP4, HSPB8, NOP2, PAIP1, IFITM2, CAPZB, PER1, BIK, LLGL1, CSRP1, CD83, RCAN1, SNRPA, CTSS, NCAPD2, INCENP, COL12A1, CNTROB, PGLYRP1, TDRD7, SERP1, EIF4G2, NUP50, WLS, ISG20L2, BIRC5, CPOX, ATG10, YWHAZ, ERP29, RPS10, SNN, SLC39A8, PFKL, KIF22, PRDX1, TRIM29, MELK, TRIM14, AK1, MYL6B, DOCK9, GM2A, DDX21, NUB1, DYNC1H1, SCD, GNAI3, EIF4G1, DBF4, NOP56, SRSF6, ATP6V1D, ZC3H12A, CADM1, MIX23, ID3, PSMA2, NR3C1, CS, PDIA5, CYB5R3, ETS1, MTHFD2, IPO7, TIMM50, KDM6B, NOD1, FUS, CTSB, PTX3, COL5A2, RAP1GAP, EDIL3, ALOX12B, KAZN, MCM2, FDXR, TPX2, CCDC106, TPBG, ECHS1, CCN2, HERC6, CCNA2, TGFBR3, HMMR, SOD2, SYBU, MGST3, FSTL3, BCL2L13, SET, ACTN1, PRPS2, USO1, EFEMP1, CDC20, IGF1R, APEX1, FARP1, CSK, SNRPB2, SEMA4D, ACSS1, TGM2, SLC25A23, NAMPT, COX6A1, UPP1, OXTR, SPHK2, DCK, SLC25A28, CHPT1, PHLDA2, MCM5, PSMA3, MSN, TBCD, BEST1, SAMHD1, PSMD12, MYH9, ENG, NXT1, SC5D, FLNB, KIF23, SLC29A2, ODF2, HSP90B1, NCOA3, CUL4A, NUSAP1, BUB1B, NUDT15, DECR1, DKC1, ACADSB, IFI30, GPC1, UBE2E1, RRP8, ATP6V1G1, RCE1, ACVR1B, TPM4, MTHFD1, KYNU, ALDH3A1, SKIL, WDR43, TRIB3, ZFP36, UQCR10, CRIP2, CBR1, POLE3, MEST, PDLIM5, SMC4, PLSCR1, LDHA, TNC, B3GALT6, LEPR, HOMER2, DUT, GALNT1, HDGF, GMPPA, ISOC1, ELF1, NDUFAB1, HIF1A, RASA1, RCHY1, COX5A, MARCKS, PRMT5, NFKB1, GOT2, CNBP, BMP2, YWHAQ, ABLIM1, EED, BMPR2, PHEX, CYB5B, SWAP70, GPX1, GPR132, QDPR, CDH4, WNK4, NELFB, RPS6, PARP14, PIM3, GPD2, COL6A1, NTHL1, COPS5, GLCE, KRT15, VCL, VIM, EGLN3, PRKAB1, COX6C, NCBP2, CTSO, ME1, BRCA1, ANLN, ELF3, CD44, NFKB2, RXRA, EHD1, FBXO4, ECT2, ARPP19, TPM1, HSD17B4, TLR6, ITGA5, NFKBIA, LRP1, ACACA, TIMP1, VLDLR, ST6GALNAC2, AGR2, GAD1, PCM1, WWC1, SPEG, MTRR, UBE2N, ANGPTL4, PDHB, TMEM97, SLBP, TOP1, SAR1B, NDST1, PSME1, B4GALT5, MTHFD2L, ATP6V0C, ADAM12, SLC2A1, CENPM, NEDD9, AKR1A1, UBE2D3, VEGFC, G6PD, ETV4, ASF1A, CALD1, MALL, RBL1, MYL9, LAMA3, INHBB, IL1B, PNRC1, KRT18, ACTR3, GSTM3, KDM4B, ELOVL5, SLC31A2, MYL12B, ETHE1, DHX58, ATP2B4, U2AF1, TNIP1, PDE4B, DDX10, ABCE1, ACTN4, PEX14, PCBD1, PRPS1, COL3A1, ETV1, KIF20B, FZD2, CD74, GLUD1, EEF1B2, HRAS, SLC26A2, THBS1, ARRB2, EREG, SNX24, SORD, NEK2, SLIT2, SPRY4, CPM, GMFB, GOSR2, HSPD1, OGFR, EMP3, HNRNPA1, EZR, ADRM1, RNF144B, FDFT1, FKBP4, EDN1, ANXA5, SPP1, HUWE1, MID1, RRM2, DLGAP5, WRN, DCLRE1B, TAF10, HTRA1, CFH, GLA, D2HGDH, GJA1, SERTAD1, SRSF7, SERPINB5, DDAH1, DNMT1, TGIF1, MAN1A1, JUNB, SRD5A3, LSM7, VAMP8, NUP153, NFIL3, CKB, CDC42BPA, CKAP5, HNRNPU, EIF2S3, VDAC1, UBE2S, TRIB2, BUB1, HSP90AB1, SRSF10, AKT2, CYB5A, SEMA3B, LY6E, PSMA7, IPO4, RBBP8, WIPI1, ITGA3, GNA15, GRB7, CORO1A, TGFB2, B4GALT7, LRPPRC, CHST3, FJX1, SAP30, PSMD1, MDH1, RAP2B, UBA7, ITGB2, TMEM158, MYBL2, LAT2, CFLAR, AVL9, IRAK2, EGR1, WDR74, POLE, KRT8, NDUFC1, SLC3A2, IFIT1, PIM1, MKNK2, SLC31A1, UPF3B, AFF1, ITGAV, CPEB2, LIG3, ALDH18A1, RPS19, BAIAP2, RPL36, PLAUR, APBB1, PARD6G, CDK5RAP2, PKP3, PPA1, SMARCC1, TNFSF15, CYP4F11, IFNAR2, ETFDH, DLD, TP53, FH, NUMB, NR4A1, CSF1, SLC16A6, DDB1, KRT19, MEF2D, TSPO, ABCC2, CBLB, ITGB4, TCEA1, ICAM2, HNRNPA2B1, SLC19A1, GCNT2, NAV2, TM7SF3, SRSF2, BLCAP, PLXNB1, B2M, SMC6, PHLDA3, DUSP4, LSM8, EEF2, MTA1, NPM1, SYNPO, GUK1, LDHB, CDK1, MTHFR, NDUFA6, TIPARP, MTX2, SLC2A3, LY75, ENO2, NOLC1, SCNN1A, PCNA, PREP, PLIN2, LAMA2, SMAD3, SERPINE1, EPSTI1, POM121, EMP1, CD59, NRIP1, DR1, KLF6, LOXL2, ACSS2, PDGFA, BCL2, ATRX, DHRS3, CLU, RABEP1, ACLY, RBBP7, RAD21, CDKN2C, ADSL, NDRG2, MMP9, TSKU, IL4I1, DUSP5, NR4A3, MRPL11, FGFR1, PNN, MVD, TXNIP, SREBF2, EXT1, PKLR, SPARCL1, SULF2, NELFCD, ST14, LPAR1, TUBD1, MYBBP1A, PARP2, CASP8AP2, SSRP1, RPS9, ATP2B1, ANXA1, PSPH, CTNNB1, HELLS, ERCC5, MTIF2, MGLL, HMGB3, PLXNB2, RPS14, AMMECR1, RNF4, CCNE1, RPL39, EIF4H, LSS, EIF2S1, PSMD3, ITGB7, DNAJB9, P4HA2, FABP5, NDUFV1, ARHGAP10, FTL, UQCRH, CCND3, MRPL9, CIT, ABI1, PRMT2, PRKDC, MRTO4, FUT4, MACROH2A2, PRC1, CCN1, DHX15, GRHPR, SLC6A8, VAMP5, APOBEC3F, RAD50, ITGBL1, SF3A3, ILF3, TNFSF10, OAS3, SLC27A2, BASP1, RAC1, PPP4R2, CAV1, CCL20, NOTCH2, SMAD6, PRP4K, IFI44L, TPST1, ARHGEF7, COQ9, MRPS22, CKMT2, FBLN1, HERPUD1, PES1, PSMB5, DCBLD2, PRMT3, IDH1, CELSR2, IMMT, PGD, PTGR1, TRAF4, CAT, ALDOA, CASP1, NDUFS8, FKBP14, TRIM25, DPYSL3, HK2, POLR2F, DGKA, F2, IL1A, MYH10, B4GALT1, HSPA4, LIPE, MAOA, HMBS, SYK, ITGB1, CNN2, ERRFI1, NINJ1, UBE2C, PSMD13, CNN3, NEK7, CENPE, MGST1, TXN, HTR1D, DENND5A, ICAM1, RDH11, CEP57, SNRPB, RPA2, FSTL1, PTGER4, MTF2, PTPRM, ZFPM2, PSMB10, COX6B1, CDK2, KCNE2, IL4R, RAB1A, SF3A1, PANX1, SLC16A1, STAT5A, PUS1, ASS1, HMGCS1, FN1, CTH, NMT1, IL23A, MSH2, TRIO, NID2, SUCLG2, PSAT1, RFC2, EXOSC7, RARA, PRDX4, IL18, IER2, NDUFA8, SLC22A5, CDC27, ISG15, NDUFB8, CHAF1A, SASS6, SPC25, DNAJA1, TPI1, ARHGAP29, CYLD, SLC19A2, CCT2, CDCA8, ACTA2, PLOD2, ZNF277, INHBA, RRAGD, IFT88, PDLIM7, STAG1, NDST2, TUBGCP3, PLAU, KRT13, NCBP1, ZNFX1, XRCC6, LAMC1, LSM1, SATB1, PSMD7, UQCRC1, TTK, BDNF, AKR1B10, RHOT2, MMP14, RRP12, NME1, SNRPD1, SPRY2, SERPINE2, PIAS3, CEP250, ID1, RPL18, HMGA1, STAG3, EIF5A, PCBP1, XBP1, MCM6, PFKP, DOCK4, RIPK1, HSPE1, IL18BP, ACSL3, RUVBL2, MRPS12, CCT5, CDKN1A, CASP4, FOSL2, TOP2A, BNIP3L, CYP51A1, GALNT3, PDHA1, FGF2, YWHAH, MRPL34, PTPRG, TPD52L1, LAD1, TFDP1, SPARC, PLEK2, RFC1, IRS1, MTRF1, PPAN, ABI3BP, PTTG1, SERPINB2, CDH1, COX8A, SAC3D1, UQCR11, TIMP3, RABGAP1L, CEBPB, IGFBP2, DHCR7, ITGA6, UBE2L6, CSE1L, CGRRF1, DHCR24, CDC6, TNNT1, IER5, TFAP2C, PRDX3, CDSN, APP, GYS1, MDK, MXD1, FHL1, SLC25A3, KIF11, HMGN2, PRSS23, ACSL4, TCP1, POLE4, FBXO5, NASP, OSTC, RB1, SLC7A5, ALDOC, PIK3CD, PPIF, NRP1, CREG1, CTNND1, KCNMB2, PYCR1, SRSF1, MAP3K1, JUP, SLC38A1, ELOVL6, RPL14, ANKH, GNL3, USP1, TIPIN, LBR, SLC29A1, PLA2G4A, PTPRE, RAC2, CNTRL, AKT1, HADH, GCNT1, JAK2, SRC, TNPO2, COL17A1, CALU, MIF, NDUFB4, FXN, TJP3, TWSG1, VTN, WARS1, NUFIP1, ABCB6, EPHA2, GCA, SRPRB, ALDH1A3, MAST4, CDC25A, RNPS1, MPZL2, TGFB1, CXCL8, F2R, SMAD7, RANBP1, FERMT2, PTPN6, BAG1, NFKBIE, NMU, PMM1, CD82, NDUFS6, JAM3, SHOX2, RNASEH2A, SRXN1, RAD54L, PRKCA, WRAP73, DDX39A, RFC4, CCT4, SPON1, DEGS1, GPI, TP63, TRIM5, SMS, GJB3, PDIA6, NDUFAF4, DRAM1, EIF4EBP1, SSR1, AREG, IFIH1, CDH13, SLC12A4, MET, NAP1L1, HUS1, TNFRSF12A, CNOT2, NET1, FURIN, CDC42, AEBP1, ORC5, PDS5B, BCAP31, LAMC2, ETFA, DCTPP1, GAPDHS, H2AX, ADIPOR2, NR4A2, ALS2, PITPNB, POLA1, TIAM1, CCNT1, SFN, EXOC4, TUFM, SF3B3, SPPL2A, CDK4, NFKBIZ, USP11, CALM1, SDC1, RACGAP1, KIF18B, CENPF, POLR2E, CD2AP, AKR1C2, COL4A1, LAP3, TUBG1, MAP3K8, BUB3, BLVRB, CRAT, MNAT1, POP7, IMP3, GADD45G, PRKAR2A, DEK, EIF3B, SPTAN1, BCL3, MRAS, CAPN5, NUP107, SESN1, TIMM10, EFNA1, LOXL1, TNFAIP3, F10, PSMG1, CXCL2, GALE, PPARG, PTBP2, SERPINB8, MPHOSPH10, EBP, ADM, DMD, CFI, RAPGEFL1, TPRKB, LCP1, TSC1, PLAG1, NUP98, SDHA, STOM, COX11, ATXN1, UFM1, MCM3, CTTN, GATA3, EIF3J, CPT2, ICA1, ANPEP, PLK1, NHERF1, GLO1, NT5E, S100A4, KRT17, MDM2, QSOX1, PA2G4, CUL1, S100A10, VWA5A, ABCC1, TNFRSF1A, PLOD1, DGUOK, MRPL3, TRIM21, BRMS1L, SDC3, ADCY9, EGFR, CACNA2D2, EIF4A1, TUBB, CXCL1, PSME2, DDX18, DKK1, TARS1, ARHGEF3, ACAT1, SHMT2, PPP1R15B, PFN2, PGK1, NLRC5, MXD3, POLD1, PARP12, SRM, AKAP12, HSPA8, SPTBN1, PDE6B
